Gene lists read by software from the paper's tables and supplementary files (Rummagene). Names were converted to human gene symbols, whatever the organism studied; row order is not kept.

Genes (6): CD44 TUBB3 PTEN KEAP1 ACVR1C CSF1
Column: mmr-13-01-0188.nxml--Target_gene
Caption: miR-125b, miR-376c, miR-199a, miR-93, miR-141, miR-130b, miR-193b* and miR-200c were investigated in PubMed (http://www.ncbi.nlm.nih.gov/pubmed/; **Table II**)  Characteristics of the miRNAs selected for the present studyM-CSFPTEN/Bak1ALK7CD44KEAP1CSF-1TUBB3

Paper: PMC4686085
